Gene lists read by software from the paper's tables and supplementary files (Rummagene). Names were converted to human gene symbols, whatever the organism studied; row order is not kept.

Genes (13): TBXAS1, CYP3A4, GSR, HMOX1, CCND1, TGFB1, TOP2A, MAPK3, PPARG, MAPK1, PTGS2, NFE2L2, PTGS1
Column: molecules-24-01203.nxml--Target_Gene
Caption: all the targets, 17 target genes were shared by AD and absorbed effective constituents (**Table 3**)  The relative potential targets induced by lignans in S. chinensisAChEiNOSPTGS1PTGS2GSK3βTGFB1MAPK1MAPK3TBXAS1CYP3A4PPARGTOP2Mir34aCCND1GSRNFE2L2HMOX1

Paper: PMC6480032
